Source: Rummagene, which extracts columns of genes from supplementary tables. Genes are given as human symbols even where the study used another organism, and not in the table's order.

Genes (25): BCL2A1 CCL2 CCL3 CSF2 CSF3 CXCL5 CXCL6 CXCL8 FPR2 HCAR2 HCAR3 IL11 IL1B IL24 MMP1 MMP3 OSM PI15 PLAU PTGS2 S100A8 SLC2A3 SOCS3 STC1 TNFAIP6
Column: biomedicines-13-02257.nxml-Table_5-IL-6_Correlated_Gene

Genes (25): ADAMTS4 AQP9 CCL3L1 CCL4 CCL8 CCN4 CSF3R CYTL1 FCAR FCGR2A FPR1 GPR84 HSD11B1 KCNJ15 LILRA5 MEDAG NR4A3 PAPPA PDPN PROK2 PRR16 SELE SERPINE1 TFPI2 TREM1
Column: biomedicines-13-02257.nxml-Table_5-IL-6_Correlated_Gene_1

Genes (22): AKAP1 AP1M2 BDH1 CCDC183 EPB41L4B ERBB3 EVPL FGFR3 HNF1B IHH IL17RE MKRN1 MYO7B NR1I2 PLEKHA6 PPFIBP2 PPP1R1B SGK2 TACC2 WNK4 ZNF69 ZNF768
Column: biomedicines-13-02257.nxml-Table_6-IL-6_Correlated_Gene

Genes (24): ACVR1B ANKS4B ARHGAP8 ARHGEF5 CC2D1A CCHCR1 COQ8A CRACDL DAPK2 EIF4EBP3 ERBB2 HSD11B2 ILDR1 NDUFA10 NGEF PGAP3 PRKCZ RAVER2 SHD SIRT5 TMEM184A TRABD2A USH1C ZSWIM5
Column: biomedicines-13-02257.nxml-Table_6-IL-6_Correlated_Gene_1

Genes (24): APBB1 CDIPT COLEC11 CPZ CST3 DDAH2 ELN FRZB FZD8 HHIP INMT ITGB5 LRRC32 MED29 PTCH2 RAMP2 RBFOX1 SALL4 SLC29A3 TBC1D25 TCF7L1 TEAD3 TFE3 TGFB1I1
Column: biomedicines-13-02257.nxml-Table_7-RBP4_Correlated_Gene

Genes (23): CBR4 CENPE CHAF1B CIAO2A ETF1 FASTKD1 GRSF1 GUF1 HSPA4L LIAS ME2 MREG NARS1 PAICS POLR3G PPAT RPRD1A SFXN1 SKA1 SLC35F2 TFRC TMEM33 UBA6
Column: biomedicines-13-02257.nxml-Table_8-RBP4_Correlated_Gene

Genes (25): CCT8 CDC27 CDC7 COPS2 DNAJC16 EXOSC9 INTS13 LARS1 MAP2K1 MDH1 MRPS27 MTIF2 NCAPG PDS5A PMS1 RAD54B SELENOI SRRM1 TIMM21 TIPIN TM7SF3 TMEM161B TMX2 UBE3A VRK2
Column: biomedicines-13-02257.nxml-Table_8-RBP4_Correlated_Gene_1

Paper: PMC12467132
